Paper: PMC3497331
Gene lists read by software from the paper's tables and supplementary files (Rummagene). Names were converted to human gene symbols, whatever the organism studied; row order is not kept.

Column: ijms-13-13352.nxml--Gene
Caption: ovarian cancer progression (stages III + IV relative to stages I + II, see **Table 2**)  Methylation/Deletion frequency for eight genes in two groups of samplesStages I + IILOC285205CGGBP1EPHB1FOXP1WNT7ANKIRAS1/RPL15GATA2
Genes (5): CGGBP1, EPHB1, FOXP1, GATA2, WNT7A

Column: ijms-13-13352.nxml--Gene_symbol_and_location
Genes (9): CGGBP1, EPHB1, FOXP1, GATA2, IQSEC1, NBEAL2, THRB, WNT7A, ZIC4
